Paper: PMC10628753
Gene lists read by software from the paper's tables and supplementary files (Rummagene). Names were converted to human gene symbols, whatever the organism studied; row order is not kept.

Column: alm-44-2-164-supple1.xlsx-Assay_A-Unnamed_16
Caption: metastatic GC by an oncologist. Patient characteristics and cfDNA analysis results are provided in **Supplemental Data Table S3**
Genes (18): BRCA1, BRAF, NRAS, SF3B1, TP53, PDGFRA, PIK3CA, KRAS, ERBB3, EGFR, GNAS, FBXW7, SMO, BRCA2, MAP2K1, ERBB2, AKT1, APC

Column: alm-44-2-164-supple1.xlsx-Assay_A-Unnamed_22
Caption: metastatic GC by an oncologist. Patient characteristics and cfDNA analysis results are provided in **Supplemental Data Table S3**
Genes (7): EGFR, ERBB2, FGFR3, MYC, FGFR2, MET, CDK6

Column: alm-44-2-164-supple1.xlsx-Assay_B-Unnamed_17
Caption: metastatic GC by an oncologist. Patient characteristics and cfDNA analysis results are provided in **Supplemental Data Table S3**
Genes (78): CSF1R, MLH1, MYC, MTOR, AKT1, AR, AKT2, ROS1, PPP2R1A, KIT, IDH2, ERBB3, CCND1, NPM1, CDH1, BRCA1, ERBB2, STAG2, NOTCH1, MAP2K1, PTEN, NF2, FGFR3, APC, NTRK3, PDGFRB, HRAS, JAK2, BRAF, FLT3, ATM, NTRK1, MSH6, RNF43, ESR1, RHOA, NFE2L2, STK11, NF1, RAF1, TSC2, MPL, IDH1, RET, BRCA2, DPYD, TSC1, BTK, FGFR2, KEAP1, MSH2, SMAD4, PDGFRA, TOP2A, ARID1A, KDM6A, KDR, SMO, TERT, SETD2, IGF1R, UGT1A1, FBXW7, CEBPA, PIK3CA, PIK3R1, TCF7L2, DDR2, GNAS, ARAF, KRAS, ALK, CDKN2A, PMS2, TP53, PTPN11, VHL, NTRK2

Column: alm-44-2-164-supple1.xlsx-Assay_B-Unnamed_23
Caption: metastatic GC by an oncologist. Patient characteristics and cfDNA analysis results are provided in **Supplemental Data Table S3**
Genes (14): RIT1, MAPK1, CCNE1, TERT, TOP2A, TSC1, KRAS, CCND1, FGFR2, NTRK1, ERBB2, EGFR, NFE2L2, DDR2

Column: alm-44-2-164.nxml--Biomarker
Genes (6): MET, FGFR1, EGFR, ERBB2, FGFR2, TP53
